Paper: PMC10897309
Source: Rummagene, which extracts columns of genes from supplementary tables. Genes are given as human symbols even where the study used another organism, and not in the table's order.

Column: 41467_2024_46076_MOESM1_ESM.pdf-5-Antigen
Genes (15): C3, C5AR1, CCR2, CD163, CD209, CD274, CD44, FOLR2, FUT4, GYPA, IL3RA, MCAM, MRC1, PDGFRA, PTPRC
